Paper: PMC11148087 (part 1 of 2)
Gene lists read by software from the paper's tables and supplementary files (Rummagene). Names were converted to human gene symbols, whatever the organism studied; row order is not kept.

Column: 41419_2024_6773_MOESM4_ESM.xlsx-Gene_list-Gene_list_pmHSC_OGTi_down_RNAseq
Genes (500): CCBE1, KCNAB1, RAPGEF4, GRHL3, PANK4, SSTR4, NME5, KIF18A, FES, PRDM11, CCDC125, KIF14, SH3BP5, KIF22, HOXA2, NFIA, PDE4B, PPP1R26, ARAP3, MND1, PTPRF, LMO7, ARHGAP18, PTAFR, SALL2, SYNPO, ZNF469, OAS2, DDX60, CASP12, PSTPIP1, GRM8, TMPRSS11F, AARS2, HGF, DCLRE1A, BUB1, GJA1, CCND1, EVPL, HEYL, C11orf87, CD248, KIF11, PABPC4L, ARRB1, GCNT1, HMMR, POLQ, ASB12, NYNRIN, VSTM5, LYSMD2, ACSM3, ADAMTS6, CDC20, PKNOX2, CCNA2, ZC3HAV1L, TBXAS1, PRRX1, MTMR11, SCEL, FAM237B, JAZF1, LCP2, ATOH8, DHX58, AKAP5, HASPIN, PBX1, HOXB5, NCAPD3, UHRF1, PTPN7, FSCN1, DLG3, FIGNL1, PODXL2, CD80, KLHL13, KLF10, CASS4, OSR1, ASB2, DSG2, CELA1, TNFSF15, CAV3, TMEM178A, RAD54B, SEC16B, CIT, FGF2, MRGPRF, AHRR, RAB27A, CDCA8, EPHB4, LRFN3, BHLHA15, POFUT3, SLC35F2, PDGFRL, SLC43A1, DCK, PDGFRA, TRPC6, TRPM6, RAPGEF3, TMEM26, IL15, MOB3B, DNA2, MKX, TBL1XR1, RAPGEF5, AFAP1L2, MTUS1, PIWIL4, PARP11, CLEC14A, PCDH12, ASB4, MPP2, SLC2A10, DRC2, GATA5, CDK1, PCDHA13, RNF144A, KCNK6, LRCH2, F3, UBA7, PLK1, FAM13C, HSPB7, BMP5, PCDH9, DPYSL2, LURAP1, SHANK1, POLE2, TPK1, MCM4, NCAPG2, IQGAP3, AGBL2, TCIM, TK1, RPS6KA6, CYP26A1, PLK4, FRMPD1, ESM1, CCL17, NCAPH, ESPL1, CATIP, ITGB6, PLEKHG2, TRERF1, SKA1, SGO2, MAG, ANGPT1, TSPYL4, ADORA2A, UBE2C, PTK7, STOX1, CYP1B1, GBP5, PYGO1, EOGT, GDF10, PCLAF, MEDAG, FBLIM1, CC2D2A, E2F8, REC8, ANGPTL4, PID1, SVOP, PI15, MKI67, ADGRG5, MYO7A, TRAM1L1, ADORA2B, RRM1, B4GALT6, TRIB2, TAF9B, POU4F1, PRICKLE1, PPP1R3A, KCNK2, SCML2, KIF2C, SPON2, MTX3, RAB19, ASPM, ZNF354C, FABP7, CFAP69, FBXO5, NFATC4, PLAC8, IFI44, GPRASP2, CCDC8, MICALL2, LRRC3, RASGRP3, GPR173, GDAP1, MMRN1, GRIK4, NEK6, SYTL5, GSDME, CASP7, WNK3, DPYSL4, CKAP2L, DSCAM, NUF2, MOV10, RBFOX1, DAPK2, CRMP1, PRC1, SPC24, SPTBN2, HCN3, TCEA3, ITGA3, MIS18BP1, ALG6, IL6, ESCO2, ZFTA, F2RL3, ZBTB47, PRTG, NOSTRIN, CCNB2, KCNN1, TMEM229B, ERCC6L, BTC, G0S2, PIMREG, HESX1, STAT1, TERT, CCRL2, MCM6, EMX2, APC2, RTP4, C1QTNF7, MCM3, CHAF1B, DDX11, MACROH2A2, KIF20B, CCNE2, CCNB1, GPR85, ZNF618, ANO4, PFKFB1, HUNK, DCDC2, GPRC5C, TMEM200A, DEPDC1, CPXM1, FUBP1, CCDC141, SOX17, RSPO3, PCDH18, AVPR1A, RRM2, NT5E, ADAMTS5, TRPS1, TMEM44, SHCBP1, ADRA2B, ART4, CMPK2, ABCA1, DNAH11, DTL, LIN9, SELP, LIF, ALPK1, ADGRA1, ABI3, TLR3, TTK, NMRAL1, PRR5, ETAA1, BDKRB2, PARPBP, ETFBKMT, HSPA12B, SPRY1, ASB15, FMO2, PHF19, TROAP, CYP26B1, SORBS2, ZBED6, TCF23, SHISA2, PLEKHA2, INAVA, SCML4, SOX12, ZNF641, DHRS3, MYLK3, SYNM, AASS, HAS2, PDE1A, NPR3, TTPA, DEF8, ZNF239, PRRG3, ZBTB8A, MCRS1, SCAMP5, SUCNR1, RIPOR3, NOL4L, PBK, CH25H, TRO, BMAL2, MELK, RERG, P2RY12, GULP1, ATP8B4, HIC1, BCL7A, BRAF, PLEKHA7, ECT2, LPAR4, NETO1, SHE, TEAD2, CYSLTR1, RARB, MAB21L4, EVC, KLHL23, ST6GAL1, RACGAP1, CEP72, CCDC160, ANO1, SORBS3, DSCC1, RPS6KA1, RASL12, ANLN, DDC, SLC38A4, GPC2, BCL2, LYVE1, EFNA4, HOXB2, PTPRB, SLAMF9, HHIP, SLC39A10, CDC6, GDF6, NECTIN2, HCAR1, KCNK5, LMO2, GJB3, PARP14, COL17A1, SPAAR, EXO1, NOX4, OAS3, PRKD2, MBNL1, PCBD1, SMARCA1, NDC80, ANKLE1, SCN2A, VANGL2, SYTL4, DNMT1, ROBO3, KNSTRN, HMGB3, ZNF532, ZNF467, CALHM6, SH3TC1, SNX24, CDH26, WNT5B, FRK, SEMA3A, CAVIN2, TEK, CRACR2B, XKR5, CDCA7, TMEM132E, MFAP2, WNT5A, AMER1, FST, WDR5B, CAND2, DKK2, FZD6, CDC25B, DUT, EPB41L4B, TCF4, GPR35, AQP8, WDHD1, FANCD2, SLC14A1, KLHL6, NRDE2, PCED1B, NREP, SLC25A15, PNMA2, TICRR, CEP55, CTDSP2, TOP2A, MISO1, OIP5, IL18RAP, RFTN1, PIF1, REM1, ALDH1B1, VCAM1, SAMD9L, CHST10, CDH3, RNF213, NR1H3, PCDHB7, AURKB, RAD51, EPOR, KIF15, CIP2A, DAB2, STEAP4, DLGAP5, KCND1, TIMELESS, SCRN2, USP43, ZIK1, ZNF512B, PIK3R6, PER2, HOXA3, RIPOR2, CASP14, DENND3, ZNF395, CDCA7L, PDGFB, MCM5, NKX2-8, ACVR2B

Column: 41419_2024_6773_MOESM4_ESM.xlsx-Gene_list-Gene_list_LX2_OGTi_down_RNAseq
Genes (489): GAREM2, PDGFB, ARHGAP33, ANLN, PTH1R, DNAH11, SLC25A43, EPPK1, KCNS1, FMC1-LUC7L2, PPL, CCN1, CYFIP2, GPR87, RUNX2, IL7R, LIF, JAZF1, RAB15, AKAP5, ABCA1, TPM4, GDNF, GPR37, SEMA3E, NPPB, DIPK1B, SYT16, IL6, DEK, MAZ, TSPAN18, CD248, SEMA3B, SH3RF2, CCDC81, SERPINB2, GREM2, PODN, MXRA5, DAAM2, PDE1C, CACNG4, PDE4A, TNS1, AURKA, XAF1, ADGRG4, DAW1, HTR1D, PRC1, FILIP1, NKX2-2, LEF1, ALDH1B1, DNAJC17, ECSCR, DIO2, COL1A2, CD24, NUDT17, KREMEN1, WTIP, NFIB, CRYBG2, VGLL2, LOC105373989, CDH5, DOCK2, KCNU1, SEMA4G, MC1R, KMT5B, MRPL54, ATP6V1G3, HTR1B, RAB42, NLGN3, IMPDH1, TNS3, CCDC102A, TRDMT1, ELOVL2, PPARG, NDST1, SPTB, SPOCD1, CLCF1, MYADM, SYNC, TCF21, HOXA10, ARSI, IRS1, RBPMS2, KLF11, GLYCTK, RIMS1, LRRC4B, GRIN2A, C8orf88, TOX, RIPOR2, FAM131C, MPP4, DOK3, TRIM29, MATN2, ASIC3, C2CD4C, LYPD1, MRPS28, FGF1, HOPX, COCH, ALDH5A1, PLEKHG4, ILDR2, COL3A1, CDK6, PRR5, NRG1, ZNF608, CCDC80, ACTG2, TMEM168, SDC3, SH2D4A, EPB41L4B, EDN1, EPS8L2, CXCL12, PCDHGA5, PARD6G, NRDE2, SHROOM2, IL31RA, GLP2R, DKK1, F2R, KCNK2, GBP2, NRCAM, SYNGR3, SERTAD4, TLL1, FGF2, ARHGAP19, VXN, ANK1, KRT34, PDGFRL, NREP, MANSC1, CRHBP, KCNB1, NEXN, ECHDC3, NPAS4, RAB17, GRIN1, EDARADD, NAP1L3, NR2E3, TGM1, AJUBA, LRRC7, VANGL2, SHISAL1, AOPEP, CHD7, DGKI, STON1, COL5A3, ADAMTS5, DRGX, IGFBP5, GP1BB, LRRC3, MUC1, BPIFA2, MYH2, TAGLN2, PLEKHS1, ST6GALNAC5, ANKRD30B, MTARC1, SCARF2, TSPAN13, NEURL1B, GIPC3, RYR2, L1TD1, PCDHGA6, LY6K, DCLK1, CAPSL, ACTC1, TRPM2, FMO5, ATOH8, TMEM71, CFD, PLPP4, STXBP6, TNFRSF11B, CDA, JHY, KLF9, B9D2, TBC1D3C, CPA3, NACAD, CNN1, POSTN, NEURL1, THSD7B, SSTR1, GLI1, SLCO1A2, PSG6, TGFB2, COQ7, ADRA2A, SPEM1, TNFSF12, RUNX1T1, B3GALT2, PSG2, ROS1, IL24, MYH9, ALPP, DGAT2, NCKAP5, MCRS1, CYP24A1, PDE1A, TNFSF4, FBXO2, GBP1, GYG2, PCDHB15, ADRA1B, SMAD9, ZNF664-RFLNA, TLE4, SBK2, CLIC6, RTL3, SERPINB7, DUSP8, GRIP1, KRT81, CCL2, OGA, FNTB, PPME1, CCBE1, TTC7B, PALM3, ANXA3, C10orf67, BNIP1, BCAM, PSG3, NTM, BDNF, CAVIN2, GASK1B, TPM1, CPA4, ADAMTS2, LRFN1, DCDC2, INHBB, TRIM58, ALG14, MMP24, OR2W3, UBXN8, WNT5A, PSG9, ACKR3, TSPAN2, KRT86, ADAM19, CENPV, ADAMTS1, GNAO1, STAG3, MCAM, LPP, KRT80, TFEB, DMTN, ASB9, PLAC8, LOC107987269, PAPPA, AVIL, FST, PSG1, TNFSF18, TMT1A, LYPD6B, FILIP1L, SLC27A3, AP1M2, F3, PSG8, CHFR, NYAP1, FNDC5, PLK2, PLCB2, CSPG5, FSTL3, USP43, CDK15, MYPN, RGS7BP, PGM5, MYL3, SNTB1, CYP27C1, TENM2, NEFL, COL15A1, RBM24, BCL3, CT47A5, PDZD4, HIVEP1, SARS2, CYP1A1, LIMA1, KSR2, RBMS3, KRT17, HACD4, GRIA1, KLHL23, FBXL16, MSTN, CLEC3B, PLK1, TRPC4, DLK2, ADCY5, KCND1, AGO4, AP5S1, GRIK4, PDE5A, MEDAG, LMOD1, GPR85, MYLK3, USP16, DOCK3, SECTM1, PTRHD1, SUSD1, CHRM2, ATP8B3, MRPL27, LDB3, ACTA2, SULF1, GALNT5, AOX1, ADAP1, FES, CYP1B1, CHRM3, ARID5B, TCF7L1, GIN1, LOC728392, ARNT2, NLRP10, INHBA, CCDC190, PSG7, RAB7B, ALPK2, MGAM, PSG5, DBNDD1, LGALSL, CHAT, NGEF, TEKTIP1, PRR36, ITGA2B, CATSPERT, TEK, OVCH2, SENP7, ITGB8, DNAJB13, FHDC1, KCNJ6, KRTAP1-5, RELN, PLEKHG4B, SVBP, TCF7, TFAP2A, GDF6, COQ3, THBS2, OLR1, KNDC1, OXTR, PKDCC, FRMPD3, RABL3, COLEC10, ATP9A, PHF19, PHLDB2, CORO7-PAM16, GFRA1, RHOBTB3, JPH2, ADRA1D, SORL1, TINAGL1, AKAP19, BEX1, CAND2, HOXC11, NXF3, PCDHGA12, DUSP9, SLC27A2, SEMA3D, MPP7, CALD1, EIF4E3, KRTAP2-3, HAS2, DENND2A, FSTL1, EGF, KPTN, NKX2-1, GNRH2, FAM133A, HCN4, TMC3, RASGRP1, KRTAP2-1, RBP7, ABI3, ELFN2, RAI2, TMEFF1, LRRN4, CEMIP, CCDC85A, ENTREP2, OR2L13, TMEM40, LHX9, MAP3K7CL, HR, CASZ1, IL18, PTPRQ, COL9A2, CLDN11, ACVRL1, COL8A1, ANAPC15, BMPER, RND2, NOVA2, MAB21L1, CD34, PITX1, TTC32, AMZ1, LHX4, RFLNB, NPR3, HOXA3

Column: 41419_2024_6773_MOESM4_ESM.xlsx-Gene_list-Gene_list_LX2_siOGT_down_RNAseq
Genes (497): MYO7A, MYADM, MAP3K6, COL6A3, COL11A2, ABHD15, FRMD4B, PCOLCE, DDT, MRC2, ALDH2, PLXND1, WIPI1, SLC29A1, FSCN1, RAB43, CHRNA5, SHROOM2, AKR7A2, AURKA, TTC39B, AKAP5, IGFBP5, PTTG1, ITGA1, PLAAT4, MDFIC, PROCR, B4GALNT1, FGFR3, SLC2A8, CYP4F11, SORBS1, ETV4, CREG1, IRF3, DIPK1B, FNBP1L, OGT, DHRS11, REX1BD, C8orf82, RRBP1, LTBP4, ACADS, GLIPR2, ECSCR, SDC4, ENPP1, TMED1, GBP3, RASSF2, SCD5, SYNE2, NEURL1B, GRIN1, AFAP1L2, IDH1, RCN3, DIO2, COQ10A, CD248, MORC4, PCDHB5, ARHGEF25, PLCE1, RPP25, ESYT1, TINAGL1, TRPM2, FDXR, TRIM62, LRP1, DCHS1, COL16A1, BST2, RIPOR3, ALDH3A2, MXD3, ATF6B, PSME2, POSTN, CD82, TUB, SCD, TNFSF4, HLA-F, TENM1, LBH, LIPE, ERMP1, HSPA1A, NPEPL1, APOBEC3G, VANGL1, PSMB9, CGNL1, UHRF1, HSPG2, NUP85, ABCC3, PASK, PLEKHG4, SOCS1, COL5A1, SHF, IGSF8, LRRC8B, ANK1, FAM20B, TCIRG1, KIFC1, FAABTP, FHOD1, GABBR1, LY6E, ADAMTSL4, ADORA1, SAT1, CD40, S100A3, EGR1, COL18A1, P2RX7, THEMIS2, SEMA3F, TLL1, KHK, CHST1, CYP27A1, LIPG, SCN5A, PLCB3, SLFN11, ZCCHC24, VTN, GCH1, EPDR1, LAMA5, IL20RB, GULP1, IDH2, CDK2, ACACB, LLGL2, SLC15A3, LRRC15, ITGB3, COL7A1, TGM2, ALDH1L2, TCF4, TYMS, MATCAP1, LMOD1, DOCK2, CA12, MYO1C, PRSS23, C1QL1, PLEKHG3, FBLN2, RADIL, TRIM22, GSTT2B, BCAM, ABCD1, AKT1, NDRG2, RILP, TMEM132A, DLGAP5, C4B, AMOTL1, AMOT, TMEM98, BMP8B, HSPA2, MFSD2A, SMARCA1, RASGRP2, SREBF1, TMPO, CLMP, NLRC5, DNAH11, MRPL41, CDCA3, TEAD2, TSPAN9, ARHGAP25, MACROH2A1, OTULINL, C1R, KIF20A, PCED1A, ATP5MC1, RGS14, BLOC1S1, LHX9, FKBP9, SHROOM3, SAMD9L, APOL3, DEPDC1B, GALNT16, COL9A2, CTSZ, HEYL, ALDH1A3, NRBP2, PFKL, LZTS1, MOB3C, ASAP3, ELOVL6, TIMP3, VAX2, LAPTM5, PABIR2, HES6, MRI1, PAMR1, MUC1, TOR3A, FLNA, HES4, INSIG1, PCSK9, SNED1, LIG1, RNPEP, AADAT, HIP1R, ENDOD1, ALDH5A1, PCDH10, OLFML3, ADGRG6, NUP210, UGDH, P2RX6, GXYLT2, TCF7, BUB1B-PAK6, MCM6, SEMA6C, RTN2, OAS1, LMCD1, ABCA2, COL12A1, HLA-DPB1, PPFIA4, PDZD4, ECM1, CRYBG1, AXIN2, MYO18A, CCDC74A, HTRA3, CALHM5, CTDSP2, PARP10, SPR, PPOX, HSPA12A, SORD, TSHZ3, NEU3, APOLD1, PTPRS, PRX, SYTL4, AMIGO2, MCM5, PIF1, SLC66A3, LDLR, HHAT, AGL, IL22RA1, KIF21B, GAL3ST4, RASSF3, RBM12, IFIT1, CDON, TNS2, BBLN, TSPAN17, UBA7, LOC102723996, MEIS3, POLE2, PAQR4, PLCD4, GLT8D2, NKX2-1, YPEL1, ICOSLG, BAIAP2L1, TAP1, GABRA3, FERMT1, DHX58, SRPX, MGST2, PHLPP2, RNF11, TMEM154, SNTA1, METRN, CYB5R2, SH3GLB2, ULBP3, IRF2BPL, LTBP3, LFNG, TMSB15A, ABCB10, TMT1B, VAMP5, CHML, ACBD7, PCDHGA11, TRIM6, ASIC1, CTSV, HLTF, CD34, PKDCC, SCARA3, PCDHB8, DYSF, COL3A1, COMMD4, OAS3, LIPC, NRM, FAH, BCL7C, PDE7B, ARHGEF5, SYNPO, APOL6, MGARP, PTER, ASB9, EEIG2, UNC119, NID2, CPM, SULT1A1, PRRT3, CORO2A, SORL1, CBX1, CABYR, WT1, SDF2L1, NANOS1, L1CAM, KCNS1, SPATA13, PEG10, MPP1, PGM5, IFITM1, SMO, HMGCS1, PRC1, LXN, PHF10, IFI35, MAMDC2, PCLAF, TNFRSF19, GYG2, CHURC1-FNTB, SCARF2, OGA, PRKDC, ADD3, L1TD1, GBP2, DIPK2A, CAVIN2, CENPA, PLPPR4, DEF6, HMGB3, SLC27A1, RCAN3, PTCH1, PPM1M, PSAT1, SALL2, CPA4, RHBDF1, NRGN, NES, ZFAND4, ARHGEF19, COL4A2, CAVIN3, RRM2, DNAJC22, SULF2, CEP70, EML3, NAGA, TMEM106A, ITGA7, SPTB, TOX2, PIMREG, MBOAT1, XAF1, DERL3, MARCKS, IKBKE, APOL1, GSDMD, ITGA2B, MELTF, SCRN2, NBN, PHKA1, OCEL1, C1QL4, SH3PXD2B, JCAD, CCDC69, DSG2, GLI1, CDKN2C, DBI, TRANK1, CASP6, PGGHG, IL2RB, MAGED1, ADCY7, STK26, PRKAR2B, CD4, WIPF1, ZNF714, RIMS3, PODXL2, TCN2, TBC1D16, AS3MT, PSRC1, LMNB1, MYRF, TACC3, FAM20C, PRXL2B, ACSS3, UNG, STING1, TSPAN10, HMGN3, DGAT2, LRRC7, CCN2, CDC42EP5, COL5A2, KREMEN1, MAP3K5, SRPX2, PHGDH, CD109, PDGFB, G3BP2, FAIM2, PARP14, TCAF1, RAB11FIP1, CNTNAP1, SERPING1, ITPKA, FUOM, H2AZ1, PCDHB16, GSR, WNT5A, NOTCH3, MCAM, CSRP1, ZNF888, MSRB1, CLEC11A, TMT1A, TNFAIP2

Column: 41419_2024_6773_MOESM5_ESM.xlsx-Gene_list-Gene_list_pmHSC_OGTi_up_RNAseq
Genes (497): NIPAL1, PPP1R16B, HVCN1, ACOXL, AP4S1, OSGIN2, KLF4, HID1, TSSK4, TSPAN5, FOS, LGALS3, ZFYVE9, KLB, HAS1, TMEM192, PPP4R4, CLIC5, HTR2B, GAL, MKNK2, IGF2, RGS2, PCDH19, CX3CR1, GRIP1, MBOAT4, ZBTB25, CCDC148, GDF15, NLRP10, VMA12, ELK4, PPM1L, ACOT12, PGLYRP4, H1-2, F2, CLEC12B, CHCT1, UPK1A, TMEM278, HERPUD1, DOCK3, MB, DNHD1, RASGRF2, HS3ST6, MYLK2, MGME1, KIAA2012, PLXDC1, MAPK10, LITAFD, CRIP3, WWTR1, SLC1A1, GDF9, CD3D, PALMD, LYSET, TMEM151A, KCNE3, MYL11, RFX2, TOP6BL, CNTF, CRHBP, NR4A3, RHPN1, TRIM9, MOB1B, MAP3K13, HMOX1, NMU, ACOT6, ANKRD37, SLC6A12, GPRC5A, MYOM1, NPPB, CHST8, CSF2, AMZ1, TCTA, MRNIP, LFNG, GAS2L3, GMEB2, NQO1, MEST, EFCAB8, DNAAF4, CAMK1D, TMEM39B, C1QTNF4, BLVRB, CYP2R1, SQSTM1, STON2, ZFP36, MRO, AKR7L, SLC3A2, KLF5, OPTN, DLG2, WHAMM, RASGEF1B, ELOVL7, CPM, PRR32, NR4A1, BEAN1, KPRP, VMO1, NPHS1, MGAT3, PRR9, ZNF622, GPR3, TMEM91, ELFN1, LRRIQ3, SYT5, CHAC1, SLC25A29, PLK3, H4C15, CCNO, RNF227, CLBA1, SBSN, SLC7A11, HYI, OXLD1, CMSS1, VASN, SLC23A3, ZMYND10, PELI3, NT5DC3, DTNBP1, GCK, HSPH1, HEPACAM, XPNPEP2, OMD, HOMER2, KCMF1, ABTB2, ALOXE3, LSMEM1, IRF8, DUX4, SIAH2, ELOVL4, SLC22A4, FOXR2, IL5, B4GALNT2, TMEM116, KANSL1L, ASPA, ZNF316, MAP2K3, HSPA8, PROK2, CSTL1, PROCR, ADRB2, CRYM, ELOVL3, KDM4D, DNAH12, SFXN4, GP6, TRIM36, PTGER3, BAG3, TMEM63C, GCLM, RNF149, TEAD4, DNASE1L1, MID1, TENT5C, ARG2, SYNGR1, NR4A2, KPNA7, NUGGC, DNAJA4, CCN1, TGFBI, MAGI2, DNAJB9, SPMIP6, FYN, NDRG1, PPIF, H3C14, CYB5R2, NOXO1, RNF103, LRTM3, LRRC10B, ARHGEF37, CDNF, LDHD, CHGB, TBC1D9, IQCH, PROX2, ZNF474, ANKRD33B, NKAIN2, H3C13, CDSN, STK10, GRHL1, SCN4A, FBXO47, TOX2, RNF19B, LTB, RAB39B, ZC3H12D, H1-3, PWWP2A, CYP4X1, DUSP2, TRNP1, GGN, TMEM40, ATF3, PSPH, FA2H, C11orf71, LETM2, GPAT3, RAB33A, PTGER4, C15orf61, C2CD2L, CCDC54, EMP1, KBTBD12, TMEM120B, SLC16A14, ACER2, RNF115, TRIM69, DEDD2, ANGPTL6, H2BC4, LRRC51, DCAF10, KLHL21, RUFY4, SEMA6A, TSSK6, RASD1, GPR15LG, MYOM2, OTUD5, S100B, C11orf96, SOX9, OSGIN1, RGCC, CCL7, CTXN2, SLC25A33, TPH1, ATG2A, PPP1R15A, GNG4, ZSCAN2, VPS37A, GCNT7, PRKN, ZFYVE28, TMEM69, SLC5A8, GPR137C, MSANTD2, SMTNL2, GSDMA, SYT17, TSGA10, C2orf92, ARID5A, SPINK9, BAAT, SAT1, ADM2, UBAP1L, CNR2, SH3BP2, SLC18A1, FBXL15, TMCO4, SPATA9, ATP6V1C2, POLN, TTLL10, MEGF11, RDH14, EGR1, SRXN1, CIRBP, SEMA7A, H3C15, CERT1, DRC3, MAFB, TASL, VGF, PIP4P1, EAF2, SYNPO2L, AREG, KIAA0513, KCNG3, NPFFR1, PITHD1, EXTL1, GLOD5, TMEM198, SACK1G, SYBU, TRPC5, HSPB1, ZFP69, SLC7A8, CRYAB, PTCRA, PLCXD1, LYZL4, CERS6, HENMT1, BTNL9, APOH, UBB, ARHGEF15, SLC49A4, RHPN2, PERM1, GCH1, PDE6G, NIBAN3, CCT6B, MCOLN1, FGFBP1, HSPA1L, UCHL1, NHLRC1, GAN, ARC, LDLRAD1, PPP2R2B, SUGCT, ASPRV1, NECAB3, OSBPL10, TYR, NPY, OPRL1, OSBP2, BAALC, EFCAB6, TPRG1L, GEM, RNF207, GPR160, NEDD4L, C1orf116, CITED1, IFI30, PLEKHA4, CNR1, LRRC69, RNF222, OSER1, SLC20A1, CIITA, SPATA31F1, DUSP5, GARIN5A, BAIAP2, IL1A, RANBP9, ODF1, TEC, PMFBP1, STAR, NATD1, C14orf39, MT1G, CPNE2, SPIRE1, KPLCE, HSP90AA1, DNAJB1, ASCL3, CTNS, BRD2, TM7SF2, ITGB1BP2, HSPB8, KLF15, PHKG1, RTF1, MAP6, RRAD, DLEC1, RIMKLB, BCL2L11, CTH, CDKL3, GCLC, TTN, GRAMD1A, AMN1, DOK5, LRRC74B, CXCR2, CLDN23, GUCY2C, ZMYND12, SLC7A14, FBXL2, NUPR2, ALOX15B, MYRFL, FOXQ1, SNX29, HERPUD2, BPIFC, ABHD3, STYXL1, TRIM54, TRIB3, HGSNAT, ABHD15, HAUS8, SACK1A, GADD45B, ETFRF1, ACKR2, ANK2, TLDC2, PADI2, CNOT11, ZFAND2A, FGF21, USP27X, DLGAP1, KLHL35, RND2, DEXI, C8G, SOAT2, CABYR, SLAMF8, FAM20C, NKPD1, CFAP126, SLC8A3, CD164L2, PLA2G3, CYP2E1, EPHA10, LONRF3, COL8A2, TMEFF2, CHRNB2, GPR157, PLET1, LANCL3, DERL3, RABEPK, SYNRG, ITPKC, GPRIN3, HAVCR2, ARL4D, LIPG, HSD3B7, SLC6A19, ASTN2, ARRDC2, KRT78, ATP1B2, SATB2, HTR3B

Column: 41419_2024_6773_MOESM5_ESM.xlsx-Gene_list-Gene_list_LX2_OGTi_up_RNAseq
Genes (475): SQSTM1, CACNB1, PHOSPHO1, SOHLH2, ZFHX2, SLC16A13, SIGLEC15, AMN1, ARC, ALDH1L2, GDPD1, GGN, THEMIS2, GLRX, PCDH1, FDXR, AP3B2, H2BC18, NMRK1, MDGA1, ANKRD24, H2BC11, SRD5A3, HMGCL, ZNF517, SEC31B, STEAP1, PCDH12, CYP2C18, TLCD1, DLL4, TM4SF19, CLBA1, GOLGA8M, EME2, AKAP6, ICAM1, DYDC2, SERINC5, PLXNA4, ABCA7, CPLANE2, CDO1, ATP1B2, POLN, CTSL, VAMP1, HTR6, CCT6B, DNAJC1, NGFR, CLCN2, SPRY3, MAP4K1, PRG2, GPR155, RAB33A, H2AC7, H4C15, CCPG1, HSPA1B, ANGPTL4, RND1, SNCB, ZNF534, PYY, SLC17A7, IQCN, DNAH3, ACAD11, SDHAF4, VGF, CSAD, IDI1, ZNF559-ZNF177, MKNK2, TMEM150A, ABAT, RNF122, H2BC26, SYCP2L, HPX, DPP7, WNT9A, WDR86, CHST2, PNP, ELOVL4, PLEKHH1, ZNF425, TENM4, THBS4, GOLGA6C, TTC17, CTSO, XRRA1, EFR3B, C6orf52, ALDOC, CCDC171, TMEM86A, POLR2A, MYL5, TBX3, CLCN5, MAFA, SYP, PCSK5, NUP62CL, TENM3, DHCR7, CYRIA, KLLN, AGTRAP, CCR10, ITPR1, ZNF280A, RNF103-CHMP3, BAIAP3, LOC112268260, PIPOX, C15orf62, GPR35, ZNF765-ZNF761, FAM241A, ENDOD1, SEMA3G, SLC16A2, ANGPTL6, RHPN1, NR4A3, CLGN, SBSN, ANPEP, ACTL10, UNC5B, STC1, LCA5L, CFAP57, ACER1, AHNAK2, ABHD3, EPHX2, TMEM132B, CD68, CYP2C9, DNAAF19, SORCS2, FTL, PIK3R1, BBC3, VWA5B2, SRGAP3, RASL11A, PIWIL4, H2AC13, PDE2A, H2BC12, IL15RA, INSIG1, SMCO1, CCRL2, TMEM132A, KCNAB2, ATP10D, CLU, MICA, NRROS, CFAP119, CDKN1A, F8, LGI4, TSNAXIP1, C3AR1, TENT5C, TPCN1, SMIM14, DOCK4, PNPLA1, B3GALT1, IDUA, TIGD3, ORAI1, MANBA, REEP6, TMEM154, ITGA2, PFN4, TLL2, EPHB3, FAM43A, PPM1L, SORBS1, PHF24, SCD, HSPA6, MMP1, PCYT1B, C22orf23, MATN4, LGMN, TVP23C-CDRT4, ERBB3, DUSP5, ADAM22, C5, CKLF-CMTM1, PTP4A3, MLXIPL, SERPINI1, LGR6, SHC4, ABCC2, H1-2, H3C14, ETV1, TNFSF9, H3C15, HEXIM1, SLC49A3, SWT1, SLC2A11, C2orf81, IGFLR1, PLA2G4B, GLYATL1, LYRM9, SOX30, RSAD1, MLLT11, HSPA1A, NDRG1, ZNF774, AKR1C1, SAT1, SMIM29, CLDN9, SLFN5, CFAP68, TP63, COQ10A, MVD, CYP2C19, ZMYND12, PLCD3, DCST2, PHACTR1, OVGP1, OSGIN1, PPP1R36, GALT, GARIN5A, PKIA, TP53I3, IZUMO4, NPL, UBQLNL, RNF32, NEU1, ABHD14A-ACY1, TSPYL2, RBFOX3, TCP11, EFCAB5, RAET1G, C14orf93, TRIM69, VEPH1, BSN, JAKMIP3, EPHX1, GGT1, HSD17B6, ITGAX, MAP2, INTS6L, H3C8, RASD1, PGF, CCDC69, VEGFA, ID2, PIK3IP1, TTYH2, MT2A, GOLGA8N, RHEBL1, SPP1, OAZ3, ERN1, ADCK1, ADAMTS13, KCNG1, RRM2, TST, PLA2G4C, TMEM116, PIGH, DUSP6, LSMEM1, NIM1K, NUDT8, CAMK1G, CPXM1, SLC50A1, ATP8A1, EEF1AKMT4, INKA2, AKAP3, H2AC8, MGAM2, KCNC3, CGN, RETSAT, H2AC11, RAB44, LMO4, ETV5, KCP, PATL2, PIK3R3, SEPTIN3, TPPP3, CYP46A1, ALOXE3, CIMAP1C, DNAJB9, THAP8, RASGRF2, KLHL21, PIR, BCL2L11, FSIP1, FADS2, THNSL1, CHRNA5, MST1, DOC2A, CHURC1-FNTB, IL20RB, GPC5, PAG1, UNC79, FOXL2NB, LOC105379561, PROX1, DDIT4, ENHO, MFSD2A, ZNF80, PCBP3, MT1X, ABLIM2, ZMAT1, VWCE, PLLP, HPCAL4, C9orf152, NR4A2, CD22, IGLL1, CRACR2B, RASL11B, SEMA6C, MEGF11, PLK3, H3C4, ACER2, SGK2, SLC7A8, TBC1D7-LOC100130357, H4C14, RFESD, PITPNC1, HAP1, MMP11, MAFF, PTX3, CFAP77, POR, TBC1D8B, CYP4V2, CYP2E1, CNNM4, ZNF878, TMEM178A, MT1E, MERTK, KLF15, SAXO4, UGT3A2, H2AC18, OSCAR, TUBB3, KIAA0319, ABTB3, KCNN3, COL8A2, SPRED3, HMOX1, JUNB, CKMT1B, OR2B6, SLC19A2, PRKAR1B, ELOVL3, TFAP2E, H2BC5, CDH3, SLC3A2, LY96, TMEM141, ICAM3, CCL25, MRNIP, SESN3, PCED1B, DNAI4, FAM222A, WWOX, ZNF846, FOSB, RIBC1, TMEM52, GALR2, APLF, AZIN2, PANO1, FZD8, ACOX2, H2AC19, OXLD1, GPR146, TTLL1, SPRY4, NTN5, ESM1, DHDH, MYH7B, RTL9, BMP6, EML6, TEX14, ARHGAP4, LRP2BP, NKD1, TMEM187, ANKDD1A, SERTAD1, GALNT12, FBXO15, STRIP2, DDIT3, SHC3, DRC8, TM7SF2, WDR97, NTNG2, SDCBP2, GCHFR, KCNN2, MAB21L2, DGAT1, TMEM169, TTC13, SPMIP1, H4C8, DMGDH, TRIM9, H3C10, GNG2, SHBG, H2AC25, PLEKHF1, DNAH5

Column: 41419_2024_6773_MOESM5_ESM.xlsx-Gene_list-Gene_list_LX2_siOGT_up_RNAseq
Genes (493): DIMT1, EFCAB8, KDM6B, SS18L1, ZBTB45, LYST, LRRC37B, SMYD3, SIK1, RLF, CRY2, ZNF777, SERPINB2, ABCA3, SEMA3C, MAP3K10, ARHGAP17, INHBA, ZNF416, ABL2, CIART, RAB29, ARL4D, WDR83, PSG1, TRIM4, HECTD2, PTPRR, RIT1, CAMK2N1, SERPINE2, CARD6, ADAMTS12, SCAF1, SMUG1, RND3, MEF2B, STX1A, TRMT44, RAD54L2, RBM14-RBM4, LIAT1, ATOSA, ZNF79, DUSP8, DNAJB9, ZHX1, GOPC, NLK, FAM222B, RRAGD, NFKBIL1, DUSP16, VCF2, HES1, BFSP1, ANKRD12, ZCCHC3, GADD45B, POLR3F, E2F2, IFT27, IRAK2, BIRC3, PPP1R3B, DCAF17, CD22, THAP2, WDR89, ZC3H6, ARRDC4, MT1X, ZKSCAN4, SOHLH2, MRRF, WHAMM, ZFHX2, CREBRF, TECTA, MARK2, DEDD2, NR3C2, KHNYN, TRMT1L, PDIK1L, ZNF44, PRR4, ADCK1, HCN2, AKT3, ZNF324, ANKRD24, ALKBH1, ZBED11, CCDC157, HRK, MAPRE3, MTF2, ZNF419, CLCN6, DDX10, CBARP, TAPT1, SLC37A2, THAP1, TIGAR, GATA6, ACOT13, TBX2, RNF227, NFATC2, GDNF, PDP2, SLC3A2, SHC2, RAB3IL1, SMAP1, ZNF776, PER2, DYRK3, PDCD6, BSN, GPNMB, LZTFL1, SIM2, ANKRD13B, AGAP4, RELN, KLHL21, RGPD5, TIGD6, ZSWIM8, OSGIN1, ZNF232, ANKRD30B, DCAF10, DPH3, UBLCP1, DZANK1, UTP25, SLC25A25, DISP2, TNRC6A, ABTB2, ZNF394, ZNF92, ZNF331, HEATR5B, ZNF429, UAP1L1, PPP2R5B, VMA12, ZNF441, C2orf42, TICAM1, ITGA6, STPG1, KCP, BANF1, GGT1, SPHK1, SRPRA, CD68, MUC20, TM7SF2, AHRR, ZRANB1, KATNAL1, RGS20, LINS1, FOLR3, MRPL1, NKIRAS1, FRS2, SLC38A7, BACE1, RRAGC, CD274, ESYT2, KLHL24, AGAP5, IQCK, ZBED8L, BRAF, CCNL1, GOLGA1, GPATCH3, HOXB9, ABI3BP, PRPF38B, KLF15, SLC45A3, CDK6, RHOB, PIPOX, AGO2, KRCC1, ZNF469, ZNF442, SLC16A13, SLC66A1, GPR137C, ARRDC3, DNAJC18, FOSL1, GRIN2A, SLK, ZNF354A, GPR35, HELQ, BOD1, MET, MDC1, KLF2, MMP1, EEA1, RIOK3, USP36, RPUSD3, AKAP8L, TOMM20, STK40, HMOX1, ST7L, ZNF408, SBNO1, ESF1, CEBPB, PPP1R3F, RDH14, ZFAND2A, MCFD2, LOC107986800, RPP38, EFNB2, POU2F2, ATAD2B, WNT5B, MIEF1, ACTMAP, SLC4A5, LIN37, HECW2, PARD6A, SEPSECS, DUSP10, FNIP1, BHLHE41, TUBB2B, E2F7, C6orf120, ZNF804A, STYXL1, NEU1, TOE1, RRP15, RSRC2, REXO1, RFK, FBXO10, TOGARAM1, PLEKHA1, IL1B, TEF, RELB, RSBN1, GSE1, WAC, NR1D1, SLC2A3, ATG4A, TYW5, PRKAR1B, CTNS, TIPARP, ERG28, CPEB3, FICD, CLDN14, ZNF585A, GEM, UVRAG, ZNF75A, DNAI4, DAGLB, AGAP6, ARID5A, FBXL12, SLC9A8, CLGN, STX12, H1-0, C6orf136, RBM48, RBAK, CCDC59, KCTD18, LMBR1L, CYP1A1, GADD45A, ZNF862, ZNF438, UTY, ZNF316, MSRB3, NRBF2, NUFIP1, AQP11, TMEM79, YOD1, ZNF805, TMEM150A, METTL25B, EVI2A, ZNF280B, LMLN, TAF1D, ZBTB46, FAM180A, SLC36A1, DICER1, ERCC5, HMBOX1, KBTBD8, AJAP1, SLC26A11, ZNF296, ZNF844, PPP2R1B, LHFPL2, TTLL11, TRMT13, TMEM86A, ZNF23, ATF3, LONRF3, MSX2, SDSL, IL24, SLC46A3, MARCHF4, EVC2, LARP4, NAIF1, ZSCAN20, STIM2, PARP6, FBXW8, FSD1L, SLC16A6, CALU, PSG6, NGRN, TMEM116, AK9, ESM1, KLF10, SPMIP1, PYGM, ANKRD52, AP3B2, FXR2, SIRT1, MEX3A, FBXO32, KCTD13, C3orf62, ZBTB21, MIMS1, LCORL, STC2, MRM3, CYP2E1, ZNF622, ANKHD1, CCND3, NECTIN3, ZNF84, LURAP1L, SOX30, GATC, FAM193B, PDCD2L, ZNF583, HDIP1, ZFY, PTPMT1, ITSN1, SNORC, ENTREP2, ZNHIT6, KHDC4, SPARC, XRRA1, DDIT3, PLPP3, HMGA2, RUSF1, PLGLB2, ZNF550, ARMCX1, AKAP3, BANP, ZNHIT2, TBP, FAM220A, TXLNG, ZFP36, TTC21A, ZNF660-ZNF197, PPP1R15A, MSANTD3-TMEFF1, UBE2V1, MCL1, ZNF425, ZNF274, SGF29, ZBTB10, FLCN, KCMF1, FAM167A, ZNF155, TXNIP, PIP4K2A, CYRIB, SEC11C, IL6R, TET3, INO80D, KCTD21, CDKN2AIP, RABGGTB, CEMIP, ZNF48, NPIPB9, FGF1, OTUD1, DLX2, ATP6V1B2, NRAS, EIF3J, SMPD3, EPC1, JMY, SESN2, ZCCHC2, SNAI2, C1QTNF6, SQSTM1, HDAC9, B9D1, RP9, ATP6V0B, LRRC2, YJU2B, PLA2G4C, OVGP1, FERMT2, HSD17B14, TYW1B, BCL7A, ZBTB48, PCSK7, PER1, GTF2E1, CLDN9, KDM3A, JUNB, ANKRD1, MXD1, SUPT3H, TRIM58, ZNF2, MICU3, CLK1, ANKRD26, ARHGAP39, THUMPD2, FGF18, TNFAIP3, LRRN3, TADA2B, ZMYM5, DNAL1, CDKN1A, MAFG, CASS4, ITSN2, RBPJ, SACK1G, FNBP4, PAN2, GNPDA1
